Source: Rummagene, which extracts columns of genes from supplementary tables. Genes are given as human symbols even where the study used another organism, and not in the table's order.

Genes (9): ELAVL1 EWSR1 FUS IGF2BP1 KHSRP LARP6 MEX3A STAU1 ZFP36
Column: fcvm-08-731958.nxml--Unnamed_0
Caption: information from PubMed up to January 2021, we summarize RBPs' regulatory mechanisms as follows (**Table 2**)  RNA-binding proteins in atherosclerosis-related researchHURSTAU1QKI-7MEX3AIGF2BP1EWSR1LARP6FUSKSRPVIGILINZFP36hnRNPLTTP

Paper: PMC8592911
